Source: Rummagene, which extracts columns of genes from supplementary tables. Genes are given as human symbols even where the study used another organism, and not in the table's order.

Genes (8): PTGS2, CALM2, ESR1, PTGS1, RXRA, CALM1, CALM3, NOS2
Column: 13099_2022_Article_514.nxml--Genesymbol
Caption: the targets and screening for confirmed genes related to humans using the UniProt database, 1**2**  Degree of gene target in PPI networkNOS2CALM1CALM2CALM3ESR1PTGS2PTGS1RXRA

Paper: PMC9587631
